Paper: PMC3077941
Gene lists read by software from the paper's tables and supplementary files (Rummagene). Names were converted to human gene symbols, whatever the organism studied; row order is not kept.

Column: v1.xml-Table_2-Gene2
Genes (16): CCL1, CCL13, CCL15, CCL16, CCL19, CCL2, CCL22, CCL7, CCR9, CXCL11, IL11, IL18, IL4, IL6, LTB, XCL2

Column: v1.xml-Table_3-Gene1
Genes (25): CSF2, CSF3, CXCL8, FADD, FOS, GPC1, HMGB1, HSPA1A, HSPA4, HSPD1, IL1A, IL1B, IRAK1, IRF1, IRF3, JUN, MAPK9, MYD88, NFKB1, NFKBIA, NFKBIB, RELA, RELB, TOLLIP, UBE2V1
